Gene lists read by software from the paper's tables and supplementary files (Rummagene). Names were converted to human gene symbols, whatever the organism studied; row order is not kept.

Genes (599): AAMP ABHD12 ABHD17A ACP5 ADAM15 ADAMTSL1 ADAMTSL3 ADCY3 ADGRE2 ADH4 ADISSP AFF4 AGTRAP ALG11 ALOX5 ALPL ANK1 ANKIB1 ANKRD13D ANKRD6 AOC3 AP1B1 AP2A2 AP2S1 AP5Z1 APBB2 APOB APOC1 APOL3 APRT ARFGEF3 ARHGAP4 ARHGAP5 ARHGEF1 ARID4B ARMCX3 ARMH4 ASH1L ASXL2 ATAD3A ATF2 ATG4D ATL1 ATP13A1 ATP13A2 ATP5F1D ATP6V0B ATP6V0C ATP6V1F ATP7A ATRX ATXN1 B3GALT6 B3GAT3 BAG1 BAK1 BATF3 BBX BLOC1S2 BLTP1 BLVRA BMPR1A BOD1L1 BPTF BRAT1 BRMS1 C14orf132 C15orf61 C1orf162 C2CD2L CACNA2D1 CAMSAP2 CAPG CAPN1 CAPN15 CAPN6 CARD19 CASP8AP2 CAV1 CCAR2 CCDC124 CCDC85B CCL19 CCL8 CCM2 CCNQ CCR1 CCSER2 CD14 CD300A CDC23 CDC34 CDC42BPA CDC42EP5 CDK6 CDR2L CENPV CENPX CERT1 CFAP300 CHD6 CHI3L1 CIAPIN1 CIB1 CIMAP1B CISD3 CLASP1 CLDN5 CLIC1 CLN6 CLPP CLTA CMTM7 CMYA5 CNDP2 CNOT1 CNOT2 COMTD1 COPE CORO7 CPED1 CPSF4 CPXM1 CSNK1G2 CTDNEP1 CTNND1 CTSC CTU1 CYBA CYBC1 CYC1 CYP19A1 CYP4X1 DAAM2 DAZAP1 DCAF15 DCBLD2 DCTN4 DDR2 DDX39A DENND4C DHFR DHX40 DMXL1 DPM2 DRAM1 DRP2 DTX1 DUSP23 DYRK1A EFCAB14 EFHD2 EFR3A EHHADH EIF4EBP1 EIF5A ELOF1 ELOVL1 EMC6 EML3 ENTR1 EPC2 EPN1 ERI3 ESRRA EVA1B EVC EXOSC4 FAM110A FAM13B FAM20A FAM3A FASTKD4 FBXL15 FBXL17 FBXL6 FBXL7 FBXO31 FCGR1A FCGR3A FHIP2A FKBP9 FLVCR2 FNDC1 FNDC4 FOXJ3 FPGS FPR1 FREM1 FTH1 FTO G6PC3 GAB1 GABPA GADD45GIP1 GALE GIT1 GNB2 GOLGB1 GPLD1 GPR65 GPX1 GRAMD1A GRIN2A GRINA GRK2 GRK6 GTF2A1 GXYLT2 H2AX HBP1 HCK HECW2 HELZ HES6 HGS HIBCH HINT3 HLX HM13 HOMER3 HRAS HSPBP1 IFI30 IFNAR2 IFRD2 IGF1 IGFBP4 IL15RA IL1B IL4R IMP4 IRAK1 ISCA2 ITGA1 ITGA11 ITGBL1 ITPA ITSN1 JAZF1 JMJD4 JMY JTB KAT6B KATNB1 KCNJ5 KDM4C KDM5A KIDINS220 KIFC3 KLF12 KLF2 KLHDC8B KLHL20 KRABD2 KRIT1 LAGE3 LAIR1 LAMTOR1 LANCL1 LATS1 LDLRAD4 LEFTY2 LEP LGALS9 LILRA5 LILRA6 LILRB1 LILRB2 LIMCH1 LIMK1 LIMS1 LMBRD2 LMF2 LONP2 LOX LRCH1 LRCH4 LRRC25 LRWD1 LSM4 LTB4R LTBP2 LTBR LYPLA2 MAD2L2 MAFB MAP1S MAP2K2 MAPKAPK3 MASP1 MBD5 MCAT MCCC2 MCOLN3 MCRIP1 MCRIP2 MCUB MED13L MED25 MFSD12 MGAT1 MGAT4B MIB1 MIER2 MIIP MILR1 MMP16 MOB3A MPDZ MRM1 MRPL12 MRPL28 MRPL38 MRPS12 MRPS34 MTX3 MYLK MYO1G MYOM2 NAA10 NAT9 NCALD NCLN NCOA2 NDUFA11 NEK1 NELFE NFAT5 NFKBIE NHERF1 NIPBL NME2 NOC4L NPNT NRDE2 NSUN5 NT5C NT5C3B NT5DC2 NUBP2 OSCAR OSM OTUB1 OXCT1 P2RX4 P2RY11 P2RY2 PACC1 PAM PAM16 PAXX PCDHB10 PCDHB9 PCDHGA4 PCK2 PCSK5 PCYOX1 PDE5A PDS5B PDZRN3 PEX16 PGLS PHKG2 PI15 PJA2 PKN1 PLA2G15 PLA2G2A PLA2G7 PLCE1 PLEKHJ1 PLEKHM2 PLEKHM3 PLTP PNMA8A POLK PPFIBP1 PPIF PPIG PPP1CA PPP1R12C PPP1R35 PPP4C PPP6R1 PREB PRELID1 PREPL PRKD3 PRKG1 PSMB10 PSMB9 PSME2 PSMG3 PTDSS2 PTGES2 PTPN18 PTPN6 PTRH1 PTX3 PURA PUS1 PYCR3 RAB23 RAB3IL1 RANBP1 RAPGEF2 RARRES1 RAVER2 RBMS3 REEP4 RGS5 RHOG RHOT2 RIN1 RMDN3 RNF126 RNF135 RNF149 RNF166 RNF19A RNPEP RPL13 RPL18 RPL18A RPL22L1 RPL28 RPL35 RPLP0 RPS15 RPS19 RPS19BP1 RPS2 RPS5 RPS6KA1 RPS6KB2 RPS8 RPSA RPUSD1 RRP9 RSF1 RSRC1 S100A16 SAP25 SAP30BP SASH3 SASS6 SCAF11 SCAND1 SCARF2 SCIMP SCRN3 SCUBE3 SECISBP2L SECTM1 SELENOH SELENOO SERINC3 SETD2 SFTPC SGTA SH2B2 SIGLEC1 SIGLEC10 SIGLEC9 SIPA1 SKIC3 SLC15A3 SLC25A22 SLC25A6 SLC2A6 SLC2A8 SLC35E4 SLC35F6 SLC39A3 SLC4A4 SLC52A2 SLC66A1 SLC66A2 SLC75A1 SLCO2B1 SLX9 SMAD5 SMARCA2 SMIM29 SMOC2 SMPD2 SNCA SNRPA1 SNRPB SNX24 SORBS2 SP1 SPARC SPATA31H1 SPI1 SPOCK1 SPP1 SRM SS18L2 SSBP4 ST3GAL4 STK32C STRN STXBP2 SUSD5 SVIL SYNDIG1 SYNGR2 SYNJ2BP TAF10 TAOK1 TBCEL TBXAS1 TCAF1 TCIRG1 TELO2 TEX30 THOP1 TIMM13 TIMM17B TIMM50 TIPE2 TJP1 TMEM147 TMEM150A TMEM160 TMEM176A TMEM208 TMEM222 TMEM245 TMEM254 TMEM259 TMSB10 TMUB1 TNFRSF6B TNFSF14 TNIP2 TOR1AIP1 TOR2A TP53I13 TPR TRABD TRAPPC14 TRAPPC5 TREX1 TRIM11 TRMT61A TRPM2 TSEN54 TSPAN4 TTBK2 TTN TUBGCP2 TUSC2 TYMP UBE2S UBE4A ULK3 UNC93B1 USP34 USP9X UTP14C VMO1 VPS16 WASF1 WDR44 WDR46 WDR48 WDR74 WNK1 WWTR1 XPO6 YDJC YIF1B ZBTB20 ZBTB38 ZC3H13 ZC3H7A ZDBF2 ZFR ZFX ZFYVE9 ZNF106 ZNF148 ZNF292 ZNF385A ZNF391 ZNF415 ZNF513 ZNF580 ZNF585B ZNF598 ZNF770 ZNF787 ZNF827 ZNF846 ZNF852 ZNRD2
Column: sj-xlsx-1-dvr-10.1177_14791641261474099.xlsx-S4-Unnamed_6

Paper: PMC13428926
